Source: Rummagene, which extracts columns of genes from supplementary tables. Genes are given as human symbols even where the study used another organism, and not in the table's order.

Genes (10): TAGLN3, FABP5, FKBP1A, TAGLN, FKBP1B, HINT1, ATF3, ENO3, ENO2, DDIT3
Column: main.nxml--Gene
Caption: (FKBP1B, ATF3, FABP5, TAGLN3, ENO3, DDIT3, ENO2, FKBP1A, TAGLN, and HINT1) are listed in **Table 3**  Overview of the hub genes obtained from the PPI network consisted of common DEGsFKBP1BATF3FABP5TAGLN3ENO3DDIT3ENO2FKBP1ATAGLNHINT1

Genes (16): TUBB1, PPBP, FABP5, ATF3, ITM2C, CACNA1S, CTSG, XDH, FFAR2, PYCR1, TNNT1, CYP4F8, LPAR1, MUC4, ANXA3, SMTN
Column: main.nxml--Gene_1

Paper: PMC8931993
